Paper: PMC6629864
Source: Rummagene, which extracts columns of genes from supplementary tables. Genes are given as human symbols even where the study used another organism, and not in the table's order.

Column: fncel-13-00305.nxml--Unnamed_0
Caption: embryonic mouse and fetal human neocortex, albeit typically at lower levels than in RG (**Table 1**)  Progenitor cell classes, types, and markersNestinGLASTVimentinBLBPSox2Pax6CRYABANXA1GFAPHopxPTPRZ1TNCTbr2
Genes (7): FABP7, PTPRZ1, SLC1A3, TNC, ANXA1, CRYAB, GFAP
